Paper: PMC12808137
Gene lists read by software from the paper's tables and supplementary files (Rummagene). Names were converted to human gene symbols, whatever the organism studied; row order is not kept.

Column: 41467_2025_67277_MOESM3_ESM.xlsx-Supplementary_Data_3-nearest_genes
Genes (395): A1CF, ABCG8, ABI3, ABLIM2, ABO, ACAP1, ACTG2, ADAMTS2, ADAMTSL3, ADD1, ADGRV1, ADH1B, AFF3, ALDH16A1, ALDH1L1, ANKFN1, ANKRD11, ANKS1B, ANKS3, ANO5, ANXA4, ARHGAP32, ARID5B, ARL15, ARNT, ARVCF, ATAD3C, ATE1, ATP6V1E2, ATXN7L1, AURKAIP1, AUTS2, BACH2, BAG3, BLK, BLM, BMF, BMP5, BPTF, BTAF1, C11orf65, C17orf67, CACNA1E, CACNA1S, CACUL1, CAMK4, CAPZB, CCHCR1, CCR3, CD226, CDH1, CDH13, CDH2, CDHR3, CDK8, CEP120, CFAP221, CFAP58, CFH, CHD2, CHEK1, CHEK2, CHRNB4, CIB4, CLDN4, CLEC16A, CLIC4, CLSTN2, COL15A1, COL4A2, CREB5, CRISPLD1, CRK, CROCC2, CTBP2, CTNNA2, CUX1, CWC22, CYB5R3, D2HGDH, DAAM2, DAG1, DCDC2C, DEF8, DENND1A, DENND3, DGKB, DHDH, DIS3L2, DNAH8, DNER, DNM3, DNMT3L, DOK5, DOT1L, DRD2, DSCAM, DUSP29, EDNRA, EFHD2, EHD4, EIF3H, ELF1, ELMO1, ELSPBP1, EMILIN2, ENTHD1, ENTPD2, EPHB1, EPHB2, ERLIN1, ERMP1, ETS1, ETV1, EXD3, EXOC6B, FADS2, FAM135B, FAM13A, FAP, FAT3, FBXO6, FCN1, FGD3, FGF2, FGF5, FHL3, FKBP10, FOXP2, GAB2, GAREM1, GATA3, GBE1, GDF15, GJA8, GLCCI1, GLDC, GLIS3, GMDS, GNAT1, GOLT1B, GREB1, GRM4, GSG1L, GTF3C5, GTPBP1, H2AC6, H2BC6, H3-3B, HDAC7, HDAC9, HHAT, HLA-A, HLA-B, HLA-DOA, HLA-DPA1, HLA-DQA1, HLA-DQB1, HMGA2, HMGCS2, HS3ST6, HS6ST3, HSCB, HSPA4, HSPG2, IBA57, IGSF9, IL18R1, IL1R2, IL21R, IL2RB, IL33, IL7R, ILDR1, ILRUN, INSR, ITPK1, ITPR1, IZUMO1, IZUMO3, JAG1, JMJD1C, KAT5, KCNK13, KCNK3, KIAA1217, KLF13, KLF2, KLF7, KLHL8, KRT5, KYNU, LDLRAD2, LHX9, LINGO1, LMO1, LMX1B, LNPEP, LOXL1, LPAR1, LPP, LRBA, LRFN2, LRP5, LSP1, MACF1, MAF, MAFA, MAFB, MAP2K4, MAP2K5, MAP3K10, MAP4K4, MCM6, MED23, MEI1, MFSD6, MIER1, MITF, MMD2, MMP12, MOXD1, MRLN, MRTFA, MTUS2, MUC5AC, MUC5B, MYBPC3, MYL4, MYMK, NANOS3, NAV2, NCAM1, NCOR2, NEGR1, NEK7, NEO1, NFATC1, NFATC2, NFILZ, NKAIN2, NLRC3, NOG, NPLOC4, NSD1, NXPH1, OPCML, OTULINL, PARVA, PC, PCDH7, PCLO, PCSK5, PDE10A, PDHX, PDZD2, PFKL, PHACTR1, PHGDH, PHLPP1, PITX2, PKD1L3, PLAUR, PLCE1, PLCL1, PLEKHA3, PNLDC1, POLR2A, PPP1R13B, PPP2R5C, PRDM16, PRIM2, PRIMA1, PRKG2, PRLHR, PRPF8, PRRX1, PTGFRN, PTGIS, PTK2, PTK2B, PTPN2, PTPRC, RAB19, RAD51B, RAET1L, RASGRF1, RBFOX1, RCL1, RFTN2, RGL3, RHPN2, RNF213, ROCK2, RPL10L, RPL37A, RPRD2, RSBN1, RUNX1, RXFP2, SBK1, SBNO1, SCN4B, SCN5A, SCUBE1, SEC31A, SEMA3A, SEMA4B, SENP2, SERGEF, SERINC5, SETDB1, SGCD, SGCZ, SH3BP2, SHC4, SHISA6, SHISA9, SKAP1, SLC12A5, SLC1A1, SLC22A6, SLC34A1, SLC6A18, SLCO1C1, SLCO3A1, SLMAP, SMAD3, SOS1, SOX5, SOX6, SPAM1, SPATA6L, SPOCK1, SPON1, SPTBN5, SRFBP1, STEAP1B, STYX, SULT1C3, SURF4, SV2A, SV2B, SYMPK, SYN3, SYNGR1, SYT4, TBC1D16, TBC1D32, TBL1XR1, TBL2, TCF3, TCF7L2, TERT, THRB, THSD7A, TLR1, TMEFF2, TMEM106B, TMEM18, TNFRSF11A, TNFRSF18, TNFSF9, TNIK, TNN, TNPO1, TNRC18, TNS1, TOMM40, TRAF3, TRMT61B, TRPC6, TTC28, TTC33, TTLL10, TWIST2, UBASH3A, UBE2H, ULK4, UNK, VEZT, VWA3A, WNK1, WT1, XRCC5, XYLT1, ZBTB35, ZCCHC8, ZFAT, ZFHX3, ZFPM1, ZG16, ZNF619, ZNF831, ZNRF3
